Gene lists read by software from the paper's tables and supplementary files (Rummagene). Names were converted to human gene symbols, whatever the organism studied; row order is not kept.

Genes (21): CD27, PTPRC, CXCR5, CD38, FCGR3B, CCR2, LOC102723407, CD69, FAP, SDC1, THY1, CD14, TNFSF11, ICOS, FCGR1A, CD19, CEACAM8, CDH5, CD34, CD4, MCAM
Column: v1.xml-Extended_Data_Table_1-Synovial_Panel

Genes (19): CD38, B3GAT1, CXCR5, ENTPD1, CD4, ICOS, IL2RB, CD27, CD44, KLRB1, CD28, CCR7, IL7R, CD69, TIGIT, NT5E, FCGR3B, CXCR3, CCR6
Column: v1.xml-Extended_Data_Table_1-Unnamed_3

Genes (65): SCML1, CST7, ITM2A, CHN1, TIGIT, DUSP4, SOX8, RGS1, PFN1, FABP5, CXCR3, KRT72, DHFR, SCO2, AKR1C3, TOX, ICA1, PLAG1, H2BC18, ALOX5, MIS18BP1, UBE2L6, GZMK, ASB13, TBC1D4, TSPOAP1, TIMELESS, CTLA4, SLAMF6, CCDC86, F5, FANCI, TUBB4B, MAP3K9, DUSP2, ANXA9, SLC49A4, PMAIP1, FN1, CDCA7, SYT11, FCRL3, MAF, EZH2, RAB37, MIMS1, FBXO41, SHMT2, ANXA2, DDX54, DPP3, ENC1, CCL5, MYL6B, EPSTI1, NEFL, UBE2A, CA6, PRR5L, SPART, TOX2, CEP128, UQCRC1, PSMA4, HVCN1
Column: v1.xml-Extended_Data_Table_3-Gene

Genes (16): RPL39, PRR5, LSP1, ANXA4, PLAC8, LTK, CTSH, ACTN4, FOS, TTC4, CCR2, GLIPR2, RGS19, RPL34, LIME1, SAMD3
Column: v1.xml-Extended_Data_Table_4-Gene

Paper: PMC5349321
